Paper: PMC6461986
Gene lists read by software from the paper's tables and supplementary files (Rummagene). Names were converted to human gene symbols, whatever the organism studied; row order is not kept.

Column: 41431_2018_327_MOESM1_ESM.docx-5-Unnamed_0
Caption: I error rate was evaluated through four scenarios by different factor loadings (Λ = 0.**1**)  Supplemental material
Genes (7): ADI1, APOE, EXD1, FLVCR2, HDAC9, KRT2, TRAPPC12
